Paper: PMC7565947
Gene lists read by software from the paper's tables and supplementary files (Rummagene). Names were converted to human gene symbols, whatever the organism studied; row order is not kept.

Column: vaccines-08-00371.nxml--Gene
Caption: this opens a new avenue of a universally targeted therapy to a wider cohort. **Table 2**  Recurrently mutated genes in CRC that may yield potential neoantigensKRASBRAFTP53PIK3CAFBXW7
Genes (5): BRAF, FBXW7, KRAS, PIK3CA, TP53
